Paper: PMC12847536
Gene lists read by software from the paper's tables and supplementary files (Rummagene). Names were converted to human gene symbols, whatever the organism studied; row order is not kept.

Column: 18_2025_5998_MOESM1_ESM.pdf-0-Gene
Genes (6): GAPDH POU5F1 PROM1 CD44 ELFN1 ALDH1A1
